Paper: PMC11114114
Source: Rummagene, which extracts columns of genes from supplementary tables. Genes are given as human symbols even where the study used another organism, and not in the table's order.

Column: peerj-12-17397-s001.xlsx-Sheet1-TCGA
Genes (1343): AAAS, AAMDC, AAMP, AATF, ABCB8, ABCF2, ABHD14A, ABHD14B, ABL1, ACAD9, ACAT1, ACBD6, ACOT8, ACTG1, ACTR3B, ACTR5, ADISSP, ADM, ADPRS, ADRM1, ADSL, AEBP1, AEN, AFMID, AGBL5, AGFG1, AHCY, AHSA1, AIFM1, AIMP1, AK2, AKAP1, AKR1A1, AKR1B1, ALDH18A1, ALDOA, ALG1, ALG3, ALG8, ALKBH2, ALX1, ALYREF, AMDHD2, AMPH, ANAPC15, ANAPC5, ANAPC7, ANKRD13B, ANP32A, ANTKMT, AOC3, AP3S2, APEH, APRT, APTX, ARF1, ARF3, ARF5, ARL16, ARL2, ARL4D, ARMC10, ARMC6, ARMC7, ARSJ, ATAD3A, ATG4B, ATOX1, ATP5F1B, ATP5F1C, ATP5F1D, ATP5F1E, ATP5IF1, ATP5MC1, ATP5MC2, ATP5MC3, ATP5ME, ATP5MF, ATP5MG, ATP5MJ, ATP5MK, ATP5PB, ATP5PD, ATP5PO, ATP6V0B, ATP6V0E2, ATP6V1F, ATRAID, AUP1, AURKAIP1, B3GAT3, B4GALT7, B9D2, BABAM1, BAG1, BAIAP2L1, BANF1, BAX, BCAP31, BCAT2, BCCIP, BCL2L12, BCS1L, BID, BLOC1S1, BNIP1, BOLA3, BOP1, BRI3, BRMS1, BTBD1, BTF3, BUD23, BUD31, C18orf21, C19orf12, C1QBP, C1RL, C1S, C1orf50, CALD1, CAPNS1, CARHSP1, CAVIN1, CCDC124, CCDC137, CCDC167, CCDC71, CCDC85B, CCDC86, CCNH, CCS, CCT2, CCT3, CCT4, CCT5, CCT7, CD151, CD320, CD81, CDC123, CDC25A, CDC27, CDC34, CDCA3, CDCA5, CDK10, CDK2AP2, CDK5, CDK5RAP3, CEBPG, CEBPZOS, CENPH, CENPM, CENPV, CENPX, CERS5, CFAP36, CFL1, CHCHD1, CHCHD3, CHCHD5, CHID1, CHLSN, CHML, CHMP1A, CHMP2A, CHTF18, CHTOP, CIAPIN1, CIB1, CISD1, CISD3, CKS2, CLN6, CLPB, CLTA, CLTB, CLUH, CMSS1, CNBP, CNDP2, CNOT12, CNPY2, COA3, COA4, COASY, COL3A1, COL5A1, COL6A1, COL6A2, COL6A3, COMMD4, COMMD6, COMMD9, COMTD1, COPA, COPRS, COPS3, COPS6, COPS7A, COPS7B, COPS9, COPZ1, COQ3, COQ8A, COQ9, COX14, COX17, COX4I1, COX5A, COX5B, COX6A1, COX6B1, COX6C, COX7A2, COX7A2L, COX7B, COX7C, COX8A, CPSF3, CRIPT, CRYBG1, CS, CSE1L, CSNK2A2, CSTF1, CSTPP1, CTU2, CUEDC2, CUTA, CUTC, CWF19L1, CYB561D2, CYC1, CYSTM1, DACT1, DALRD3, DAXX, DAZAP1, DBN1, DCAF16, DCTPP1, DCXR, DDX19B, DDX21, DDX28, DDX41, DDX49, DDX51, DDX54, DDX55, DENND2B, DET1, DGUOK, DHX33, DHX37, DKC1, DMAC1, DNAAF5, DNAJA3, DNAJC19, DNAJC4, DNAJC7, DNTTIP1, DOHH, DPCD, DPH2, DPH5, DPH7, DPM2, DPP3, DPP7, DPY30, DSCC1, DTD1, DTYMK, DUS1L, DXO, DYNLL1, DYRK1B, E2F4, EARS2, EBNA1BP2, EBPL, ECHS1, ECI1, ECI2, ECM2, EDF1, EEF1A1, EEF1B2, EEF1D, EEF1E1, EEF2, EFNA1, EFTUD2, EGFR, EIF2B1, EIF2B3, EIF2B4, EIF2D, EIF2S2, EIF3B, EIF3C, EIF3CL, EIF3D, EIF3E, EIF3F, EIF3G, EIF3H, EIF3I, EIF3J, EIF3K, EIF3M, EIF4A1, EIF4B, EIF4E2, EIF4EBP3, EIF5A, EIF6, EIPR1, ELAVL1, ELOB, ELOC, EMC4, EMC8, EMD, EME1, ENKD1, ENTR1, ENY2, EOLA1, EPOP, ERAL1, ERBB2, ERCC2, ERGIC3, ERI3, ERP29, ESRRA, ETFB, ETV6, EWSR1, EXOC2, EXOSC1, EXOSC2, EXOSC4, EXOSC5, EXOSC7, FAAP24, FABP3, FAH, FAHD1, FAHD2A, FAHD2B, FAM162A, FAM174A, FAM174C, FAM216A, FAM229B, FAM234A, FAM50A, FARSB, FAS, FASTKD5, FAU, FBL, FBXW11, FBXW5, FDFT1, FH, FIBP, FIS1, FKBP4, FLAD1, FLNC, FMC1, FRG1, FTSJ3, FUNDC2, FUOM, FUS, FUZ, FXYD1, FXYD5, FZD1, G6PC3, GABARAPL2, GAL, GAPDH, GAR1, GAS1, GATD1, GCSH, GEMIN5, GEMIN6, GEMIN7, GFER, GFM2, GFPT2, GFUS, GGCT, GINS2, GLRX3, GNAI1, GNAQ, GNB2, GNL3, GNPDA1, GOT2, GPATCH3, GPI, GPN1, GPN3, GPR161, GPS1, GPX1, GRAMD1A, GRHPR, GRK6, GRPEL1, GRSF1, GRWD1, GSS, GSTO1, GSTP1, GTF2A2, GTF3A, GTF3C6, GTPBP4, GTPBP6, GUK1, GYG2, H2AZ1, HADHA, HAGH, HARS1, HAX1, HDAC2, HDDC3, HIGD2A, HINT1, HINT2, HMBS, HMCN1, HMGA1, HMGN3, HMOX2, HNRNPA1, HNRNPA1L2, HNRNPA1L3, HNRNPA2B1, HNRNPAB, HNRNPC, HNRNPD, HOMER2, HOXA9, HOXC8, HPCAL1, HPDL, HPRT1, HRAS, HROB, HSD17B10, HSD17B8, HSPA4, HSPA8, HSPA9, HSPB6, HSPBP1, HSPD1, HSPE1, ID3, IDH2, IDH3B, IDH3G, IFRD2, IGF1R, IGFBP3, IMP3, IMP4, IMPDH1, IMPDH2, ING4, INSIG1, INTS1, INTS8, ISOC2, ITGA11, ITGA5, ITGB1BP1, ITPA, IVD, JMJD4, JOSD2, JPT1, KARS1, KAT2A, KATNB1, KBTBD6, KCTD15, KDM7A, KGD4, KIF22, KIF7, KLF16, KLHL25, KNSTRN, KPTN, KXD1, LAGE3, LAMA4, LAMB1, LAMTOR1, LAMTOR4, LAMTOR5, LAP3, LARP1, LAS1L, LCLAT1, LCMT1, LDHB, LETM1, LETMD1, LIAS, LIMA1, LMAN2, LOXL1, LPP, LRFN4, LRPPRC, LRRC23, LRWD1, LSM14A, LSM2, LSM4, LSM7, LSM8, LTA4H, LYAR, LYPLA2, LYRM4, MACROD1, MAD2L1, MANBAL, MAP2K2, MAP3K14, MAPK12, MCAT, MCM7, MCRIP1, MCRIP2, MCRS1, MDH2, MECR, MED11, MED18, MED24, MED28, METTL26, METTL2A, METTL2B, MFF, MGAT4B, MGMT, MGST1, MICAL2, MICOS13, MIEN1, MIX23, MKS1, MLST8, MLX, MMAB, MMP24OS, MMS19, MOB2, MPDU1, MPI, MPST, MPV17L2, MRGBP, MRM1, MRM2, MRM3, MRPL1, MRPL10, MRPL11, MRPL12, MRPL13, MRPL15, MRPL16, MRPL18, MRPL20, MRPL21, MRPL22, MRPL23, MRPL24, MRPL27, MRPL28, MRPL30, MRPL33, MRPL36, MRPL37, MRPL4, MRPL40, MRPL42, MRPL43, MRPL44, MRPL45, MRPL47, MRPL48, MRPL51, MRPL52, MRPL53, MRPL54, MRPL55, MRPL58, MRPL9, MRPS11, MRPS12, MRPS15, MRPS16, MRPS2, MRPS21, MRPS23, MRPS25, MRPS26, MRPS33, MRPS34, MRPS35, MRPS5, MRPS7, MRPS9, MRTO4, MTCH2, MTERF3, MTG1, MTHFD1L, MTRES1, MTX1, MTX2, MVD, MXRA5, MYBBP1A, MYBL2, MYC, MYCBP, MYG1, MYH9, MYL6, MYL6B, NAA10, NAA20, NABP2, NACA, NACA2, NAE1, NAP1L1, NAP1L4, NAT10, NAT9, NAXE, NCBP2AS2, NCLN, NCOR1, NDUFA1, NDUFA10, NDUFA11, NDUFA12, NDUFA3, NDUFA8, NDUFAB1, NDUFAF1, NDUFAF2, NDUFAF3, NDUFAF4, NDUFAF8, NDUFB10, NDUFB2, NDUFB3, NDUFB4, NDUFB5, NDUFB7, NDUFB8, NDUFB9, NDUFS2, NDUFS3, NDUFS5, NDUFS6, NDUFS7, NDUFS8, NDUFV1, NEDD8, NELFCD, NENF, NFS1, NGRN, NHP2, NID2, NIFK, NIP7, NKIRAS2, NLE1, NLGN2, NMB, NME1, NME2, NME3, NME4, NMT1, NOB1, NOC2L, NOC4L, NOL10, NOL7, NOLC1, NOP10, NOP14, NOP16, NOP2, NOP53, NOP56, NOP58, NOPCHAP1, NOSIP, NPM1, NPM3, NPRL2, NPW, NR2C2AP, NR2F2, NSA2, NSMCE1, NSMCE2, NSUN5, NT5C, NT5C3B, NTHL1, NTMT1, NUBP2, NUCLEOLIN, NUDC, NUDT1, NUDT16L1, NUDT5, NUP37, NUP43, NUP88, NUP93, NUTF2, NXT1, OAZ1, ODC1, ORC6, ORMDL2, OSER1, OST4, OTUB1, P4HA3, PA2G4, PABPC4, PABPN1, PAICS, PAK1IP1, PAM16, PARK7, PARVB, PAXX, PCBD1, PCCB, PCMT1, PDAP1, PDCD11, PDCD2, PDCD2L, PDCD5, PDCD6, PDGFRB, PDHB, PDRG1, PDSS1, PEBP1, PEF1, PEMT, PEPD, PES1, PEX16, PFDN4, PFDN5, PFDN6, PGAM5, PGAP2, PGM1, PHB1, PHB2, PHKG2, PHPT1, PIGQ, PIH1D1, PIN1, PLAU, PLD6, PLEKHJ1, PLPP4, PMEPA1, PMF1, PMPCA, PMPCB, PNO1, PNPLA2, POC1A, PODXL2, POLD2, POLDIP2, POLE4, POLG2, POLL, POLR1B, POLR1D, POLR1H, POLR2C, POLR2E, POLR2G, POLR2H, POLR2I, POLR2J, POLR2L, POLR3B, POLR3E, POLR3K, POMGNT1, POP4, POP5, POP7, POSTN, PPA1, PPAN, PPCDC, PPFIBP1, PPIE, PPIF, PPIH, PPM1G, PPP1CA, PPP1R14B, PPP1R7, PPP2R1A, PPP2R3A, PPP4C, PQBP1, PRDX1, PRDX5, PREB, PRELID1, PRKAG1, PRKX, PRMT1, PRMT7, PRPF19, PRPF31, PRPF6, PRR13, PSMA1, PSMA4, PSMA5, PSMA7, PSMB1, PSMB2, PSMB3, PSMB4, PSMB5, PSMB6, PSMB7, PSMC5, PSMD1, PSMD11, PSMD13, PSMD14, PSMD3, PSMD4, PSMD6, PSMD8, PSME3, PSME3IP1, PSMF1, PSMG1, PSMG3, PTCD3, PTDSS1, PTDSS2, PTGES2, PTGES3, PTGFR, PTMA, PTMS, PTOV1, PTPN3, PTRH2, PTRHD1, PTTG1, PUF60, PUS1, PWP1, PYCR3, PYM1, QARS1, QDPR, QPCTL, RABGGTB, RABL6, RAC3, RACK1, RAD21, RAD51, RAE1, RAMAC, RAMACL, RAN, RANGAP1, RASSF7, RBM19, RBM42, RBMX, RBMX2, RBX1, RCC1, RCC1L, RCCD1, REX1BD, REXO4, RFXANK, RHBDD1, RHOT2, RIOK1, RMND1, RMND5A, RNASEH2C, RNF126, RNF181, RNPS1, RPA3, RPF2, RPL10, RPL10A, RPL11, RPL12, RPL13, RPL13A, RPL14, RPL15, RPL17, RPL18, RPL18A, RPL19, RPL21, RPL22, RPL22L1, RPL23, RPL23A, RPL24, RPL26L1, RPL27, RPL27A, RPL28, RPL29, RPL3, RPL30, RPL31, RPL32, RPL34, RPL35, RPL35A, RPL36, RPL36A, RPL37, RPL37A, RPL38, RPL39, RPL4, RPL41, RPL5, RPL6, RPL7, RPL7A, RPL8, RPL9, RPLP0, RPLP2, RPP25L, RPP30, RPP40, RPS10, RPS11, RPS12, RPS13, RPS14, RPS15, RPS15A, RPS16, RPS17, RPS18, RPS19, RPS19BP1, RPS2, RPS20, RPS21, RPS23, RPS24, RPS26, RPS27A, RPS28, RPS29, RPS3, RPS4X, RPS5, RPS6, RPS6KA1, RPS6KB2, RPS7, RPS8, RPS9, RPSA, RPSA2, RPUSD1, RPUSD2, RPUSD4, RRP1, RRP12, RRP7A, RRP9, RRS1, RSL1D1, RSL24D1, RUNDC1, RUVBL1, RUVBL2, RWDD1, SAAL1, SART3, SCAND1, SCARB1, SCIN, SCO2, SCRN2, SCT, SDHAF1, SDHAF2, SDHB, SDSL, SEC11A, SELENOH, SELENOO, SELENOS, SELENOW, SEM1, SEMA3A, SEMA3C, SENP3, SERF2, SERPINB6, SF3B5, SF3B6, SFT2D1, SFXN1, SFXN4, SGTA, SHARPIN, SIGMAR1, SIRT7, SKIC8, SLC19A1, SLC25A10, SLC25A11, SLC25A22, SLC25A3, SLC25A39, SLC25A5, SLC25A6, SLC2A1, SLC35B1, SLC35H1, SLC5A6, SLC75A1, SLC7A8, SLIRP, SLX9, SMAP1, SMARCD2, SMIM26, SMUG1, SMYD5, SNAI2, SNAPC5, SND1, SNF8, SNRNP25, SNRNP70, SNRPA, SNRPA1, SNRPB, SNRPC, SNRPD1, SNRPD2, SNRPD3, SNRPE, SNRPF, SNRPG, SNU13, SNX17, SNX22, SP7, SPAG7, SPCS1, SPOUT1, SQLE, SRA1, SRI, SRM, SRP14, SRP19, SRSF3, SRSF7, SRSF9, SSB, SSBP1, SSNA1, SSR2, SSR4, SSRP1, STARD3, STIP1, STK16, STK25, STK32C, STOML2, STUB1, SULF2, SUPT4H1, SUPT7L, SUPV3L1, SURF1, SURF2, SURF6, SYMPK, SYNGR2, SYS1, TACO1, TAF10, TAF12, TAF15, TALDO1, TARBP2, TARDBP, TATDN1, TBC1D7, TBCA, TBCB, TBKBP1, TCF25, TCOF1, TCP1, TEDC2, TELO2, TFB2M, TGFB3, THADA, THAP11, THAP4, THG1L, THOC3, THOC6, THOC7, THOP1, TIAL1, TIMCC, TIMM10, TIMM13, TIMM17A, TIMM22, TIMM23, TIMM44, TIMM50, TIMM8A, TIMM8B, TIMMDC1, TIPIN, TKT, TLCD1, TLCD5, TLE5, TMEM101, TMEM141, TMEM147, TMEM14B, TMEM14C, TMEM160, TMEM177, TMEM179B, TMEM186, TMEM219, TMEM222, TMEM256, TMEM258, TMEM41A, TMEM45A, TMEM64, TMF1, TNIP2, TOMM22, TOMM34, TOMM40, TOMM5, TOMM7, TOP1MT, TP53RK, TPD52L2, TPI1, TPM4, TPRKB, TRABD, TRAF2, TRAP1, TRAPPC2L, TRAPPC3, TRIAP1, TRIM28, TRIP6, TRIT1, TRMT10C, TRMT112, TRMT61A, TRNAU1AP, TRPT1, TRUB2, TSEN54, TSLIG1, TSPAN4, TSPO, TSR3, TTC1, TTC27, TTC3, TTLL12, TTYH3, TUBG1, TUFM, TUSC2, TUT1, TWNK, TXLNG, TXN, TXN2, TXNDC17, TXNRD2, U2AF2, UBA2, UBA52, UBAC1, UBE2C, UBE2F, UBE2I, UBE2M, UBE2N, UBL5, UBL7, UBTF, UBXN1, UCHL1, UCKL1, UFC1, UMPS, UNC45A, UNG, UQCC3, UQCC5, UQCR10, UQCR11, UQCRB, UQCRC1, UQCRC2, UQCRFS1, UQCRH, UQCRHL, UQCRQ, URI1, URM1, UROD, USF2, USP39, USP5, UTP23, UTP4, UTP6, VANGL1, VARS1, VCL, VDAC1, VDAC2, VDAC3, VPS25, VPS28, VRK1, WBP2, WDCP, WDR12, WDR18, WDR4, WDR43, WDR46, WDR54, WDR62, WDR74, WDR77, WNT10B, XPO6, XTBD1, YARS2, YBX1, YBX3, YIF1B, YTHDF1, YWHAE, ZC3HC1, ZCCHC17, ZDHHC12, ZFAND2B, ZFTRAF1, ZFYVE19, ZMAT2, ZNF146, ZNF302, ZNF428, ZNF469, ZNF511, ZNF581, ZNF593, ZNF691, ZNF875, ZNHIT1, ZNHIT2, ZNRD2

Column: peerj-12-17397-s001.xlsx-Sheet1-Common_genes
Genes (344): ADSL, AEBP1, AHSA1, AIMP1, ALDH18A1, ALDOA, ALG8, ANAPC5, ANP32A, APTX, ARMC6, ATP6V0B, ATP6V0E2, ATRAID, AURKAIP1, BANF1, BCAP31, BTBD1, BTF3, C1QBP, CALD1, CCDC71, CCNH, CCT2, CCT4, CCT5, CCT7, CDC123, CDC27, CDK5RAP3, CEBPG, CHCHD3, CHMP2A, CKS2, CNBP, CNPY2, COL3A1, COL5A1, COL6A2, COL6A3, COPA, COPS3, COPZ1, COX5A, COX6B1, COX6C, COX7A2, COX7B, CSE1L, DAZAP1, DCAF16, DCXR, DGUOK, DNAJC7, DOHH, DYNLL1, E2F4, ECHS1, EDF1, EEF1E1, EGFR, EIF2B1, EIF2S2, EIF3B, EIF3D, EIF3E, EIF3H, EIF3I, EIF3J, EIF3M, ELAVL1, EMC8, ENY2, ESRRA, EWSR1, FAM50A, FBL, FUZ, GABARAPL2, GAPDH, GAR1, GEMIN7, GGCT, GNAI1, GPI, GPN3, GTF2A2, GTF3A, GTPBP4, HAGH, HDAC2, HMGN3, HNRNPA1, HNRNPA2B1, HNRNPAB, HNRNPC, HNRNPD, HOXC8, HPRT1, HRAS, HSD17B8, HSPA4, HSPA9, HSPB6, HSPD1, HSPE1, ID3, IMPDH2, INTS8, ITGB1BP1, LAMB1, LAMTOR5, LAP3, LDHB, LIMA1, LOXL1, LRPPRC, LRRC23, LSM14A, LSM2, LSM7, LSM8, LYRM4, MACROD1, MAD2L1, MAP3K14, MCM7, MED28, MRPL13, MRPL15, MRPL18, MRPL22, MRPL42, MRPL9, MRPS15, MRPS2, MRPS35, MRTO4, MTERF3, MTX1, MTX2, MVD, MXRA5, MYC, MYL6B, NACA, NAE1, NAP1L1, NDUFA8, NDUFAB1, NDUFB2, NDUFB3, NDUFB4, NDUFB5, NDUFS6, NDUFV1, NEDD8, NELFCD, NGRN, NID2, NME1, NOL7, NOP10, NPM1, NSA2, NUCLEOLIN, NUDT1, NUP37, NUP43, OAZ1, ODC1, PA2G4, PAICS, PAK1IP1, PARK7, PCBD1, PCMT1, PDCD5, PEF1, PEPD, PFDN4, PFDN5, PMPCB, PNPLA2, POLD2, POLR2E, POLR2G, POLR2H, POP4, POP5, POSTN, PPA1, PPIH, PPP1CA, PPP1R14B, PRDX1, PRMT1, PSMA1, PSMA4, PSMA5, PSMA7, PSMB1, PSMB3, PSMB4, PSMB5, PSMB7, PSMC5, PSMD1, PSMD11, PSMD13, PSMD14, PSMD3, PSMD4, PSMD6, PSMD8, PSMG1, PTDSS1, PTGES3, PTMA, PTRH2, PTTG1, PUF60, PWP1, RABGGTB, RAD21, RAN, RASSF7, RBX1, RFXANK, RPL10A, RPL11, RPL12, RPL22, RPL24, RPL26L1, RPL27A, RPL30, RPL32, RPL34, RPL35, RPL36, RPL37, RPL39, RPL6, RPL7, RPL8, RPL9, RPLP2, RPS11, RPS12, RPS15A, RPS17, RPS19, RPS21, RPS23, RPS24, RPS27A, RPS3, RPS4X, RPS7, RSL24D1, RUVBL2, RWDD1, SEC11A, SERPINB6, SF3B5, SKIC8, SLC25A10, SLC25A6, SLC35B1, SLC75A1, SLC7A8, SLIRP, SMAP1, SNAI2, SNF8, SNRPA1, SNRPB, SNRPD1, SNRPD2, SNRPD3, SNRPE, SNRPF, SNRPG, SQLE, SRI, SRM, SRP14, SRP19, SRSF3, SRSF7, SSB, SSBP1, SSR2, SSRP1, STOML2, TAF12, TALDO1, TARDBP, TBCA, TBCB, TBKBP1, TFB2M, THOC7, TIMM13, TIMM17A, TIMM8B, TKT, TMEM14B, TMEM258, TMEM45A, TPD52L2, TPM4, TPRKB, TRIAP1, TRIT1, TRMT112, TSPO, TUBG1, TXN, UBA2, UBE2C, UBE2N, UBL5, UFC1, UNG, UQCR10, UQCRB, UQCRC2, URM1, UTP6, VDAC1, VDAC2, VRK1, WDR12, WDR43, WNT10B, YBX1, YIF1B, YTHDF1, YWHAE, ZNF146, ZNF302, ZNHIT2

Column: peerj-12-17397-s001.xlsx-Sheet2-ADSL
Genes (343): AEBP1, AHSA1, AIMP1, ALDH18A1, ALDOA, ALG8, ANAPC5, ANP32A, APTX, ARMC6, ATP6V0B, ATP6V0E2, ATRAID, AURKAIP1, BANF1, BCAP31, BTBD1, BTF3, C1QBP, CALD1, CCDC71, CCNH, CCT2, CCT4, CCT5, CCT7, CDC123, CDC27, CDK5RAP3, CEBPG, CHCHD3, CHMP2A, CKS2, CNBP, CNPY2, COL3A1, COL5A1, COL6A2, COL6A3, COPA, COPS3, COPZ1, COX5A, COX6B1, COX6C, COX7A2, COX7B, CSE1L, DAZAP1, DCAF16, DCXR, DGUOK, DNAJC7, DOHH, DYNLL1, E2F4, ECHS1, EDF1, EEF1E1, EGFR, EIF2B1, EIF2S2, EIF3B, EIF3D, EIF3E, EIF3H, EIF3I, EIF3J, EIF3M, ELAVL1, EMC8, ENY2, ESRRA, EWSR1, FAM50A, FBL, FUZ, GABARAPL2, GAPDH, GAR1, GEMIN7, GGCT, GNAI1, GPI, GPN3, GTF2A2, GTF3A, GTPBP4, HAGH, HDAC2, HMGN3, HNRNPA1, HNRNPA2B1, HNRNPAB, HNRNPC, HNRNPD, HOXC8, HPRT1, HRAS, HSD17B8, HSPA4, HSPA9, HSPB6, HSPD1, HSPE1, ID3, IMPDH2, INTS8, ITGB1BP1, LAMB1, LAMTOR5, LAP3, LDHB, LIMA1, LOXL1, LRPPRC, LRRC23, LSM14A, LSM2, LSM7, LSM8, LYRM4, MACROD1, MAD2L1, MAP3K14, MCM7, MED28, MRPL13, MRPL15, MRPL18, MRPL22, MRPL42, MRPL9, MRPS15, MRPS2, MRPS35, MRTO4, MTERF3, MTX1, MTX2, MVD, MXRA5, MYC, MYL6B, NACA, NAE1, NAP1L1, NDUFA8, NDUFAB1, NDUFB2, NDUFB3, NDUFB4, NDUFB5, NDUFS6, NDUFV1, NEDD8, NELFCD, NGRN, NID2, NME1, NOL7, NOP10, NPM1, NSA2, NUCLEOLIN, NUDT1, NUP37, NUP43, OAZ1, ODC1, PA2G4, PAICS, PAK1IP1, PARK7, PCBD1, PCMT1, PDCD5, PEF1, PEPD, PFDN4, PFDN5, PMPCB, PNPLA2, POLD2, POLR2E, POLR2G, POLR2H, POP4, POP5, POSTN, PPA1, PPIH, PPP1CA, PPP1R14B, PRDX1, PRMT1, PSMA1, PSMA4, PSMA5, PSMA7, PSMB1, PSMB3, PSMB4, PSMB5, PSMB7, PSMC5, PSMD1, PSMD11, PSMD13, PSMD14, PSMD3, PSMD4, PSMD6, PSMD8, PSMG1, PTDSS1, PTGES3, PTMA, PTRH2, PTTG1, PUF60, PWP1, RABGGTB, RAD21, RAN, RASSF7, RBX1, RFXANK, RPL10A, RPL11, RPL12, RPL22, RPL24, RPL26L1, RPL27A, RPL30, RPL32, RPL34, RPL35, RPL36, RPL37, RPL39, RPL6, RPL7, RPL8, RPL9, RPLP2, RPS11, RPS12, RPS15A, RPS17, RPS19, RPS21, RPS23, RPS24, RPS27A, RPS3, RPS4X, RPS7, RSL24D1, RUVBL2, RWDD1, SEC11A, SERPINB6, SF3B5, SKIC8, SLC25A10, SLC25A6, SLC35B1, SLC75A1, SLC7A8, SLIRP, SMAP1, SNAI2, SNF8, SNRPA1, SNRPB, SNRPD1, SNRPD2, SNRPD3, SNRPE, SNRPF, SNRPG, SQLE, SRI, SRM, SRP14, SRP19, SRSF3, SRSF7, SSB, SSBP1, SSR2, SSRP1, STOML2, TAF12, TALDO1, TARDBP, TBCA, TBCB, TBKBP1, TFB2M, THOC7, TIMM13, TIMM17A, TIMM8B, TKT, TMEM14B, TMEM258, TMEM45A, TPD52L2, TPM4, TPRKB, TRIAP1, TRIT1, TRMT112, TSPO, TUBG1, TXN, UBA2, UBE2C, UBE2N, UBL5, UFC1, UNG, UQCR10, UQCRB, UQCRC2, URM1, UTP6, VDAC1, VDAC2, VRK1, WDR12, WDR43, WNT10B, YBX1, YIF1B, YTHDF1, YWHAE, ZNF146, ZNF302, ZNHIT2
